Paper: PMC6962302
Source: Rummagene, which extracts columns of genes from supplementary tables. Genes are given as human symbols even where the study used another organism, and not in the table's order.

Column: Table_1.xlsx-Methylomics-Gene_symbol
Caption: control groups (q < 0.05). The full list of significant features is available in **Supplementary Table 1**  Click here for additional data file
Genes (695): ABCG4, ACOT11, ACOX3, ACSL6, ACTR3C, ACVRL1, ADAMTS20, ADARB2, ADCY3, ADGRB3, ADGRD1, ADISSP, AFAP1, AFAP1L2, AFG2B, AGTRAP, AHNAK, AK5, AKAP13, ALDH3B1, ALDOA, ALKBH5, ALKBH6, ALX3, AMDHD2, ANK3, ANKRD1, ANKRD11, ANKRD9, ANO4, ANTXR2, ANXA5, AP2A1, APLP2, ARFGAP3, ARHGDIA, ARHGEF10L, ARHGEF16, ARIH2, ARLN, ARRB1, ARRDC1, ASAP2, ASAP3, ATG4B, ATG4D, ATG9B, ATMIN, ATP23, ATP6V1G2, ATPAF1, ATXN1, AUTS2, B3GAT3, B4GALNT1, BABAM2, BACH1, BACH2, BAIAP2, BAIAP2L1, BANP, BATF, BBOF1, BCAR3, BCAS4, BCAT1, BCL2L11, BCL6, BCLAF1, BCR, BIN2, BLCAP, BMAL2, BOC, BPHL, BRD1, BTBD9, C11orf16, C19orf25, C1QTNF1, C1QTNF5, C1QTNF7, C1orf122, C22orf39, C4BPB, C4orf33, C4orf51, C6orf120, C6orf136, C6orf89, C8orf58, CAB39L, CABLES2, CACNA1C, CACNA2D3, CALHM3, CALM1, CAMSAP3, CAPN11, CAPN12, CAPN2, CAPN5, CAPZB, CARD9, CARHSP1, CASZ1, CCDC24, CCDC33, CCDC85C, CCM2, CCN4, CCR10, CCR7, CD247, CD68, CD82, CDC20, CDH23, CDK14, CDYL, CEACAM1, CEP120, CERT1, CHD4, CHFR, CHLSN, CHRNG, CLDN7, CLEC16A, CLEC9A, CLIC1, CLN8, CLPTM1, CMIP, CMSS1, CMTM4, CNGB1, CNPY4, CNTNAP1, COA4, COASY, COL16A1, COL6A5, COL9A3, COPG2, CORO1B, CPZ, CRBN, CRKL, CRY2, CSF2, CSF3R, CSNK1D, CSNK1E, CTBP1, CUL3, CUX1, CYRIA, D2HGDH, DAB2IP, DAPK1, DAPK2, DAPK3, DCLRE1C, DCTPP1, DDR1, DENND2D, DFFB, DGKD, DGKZ, DGLUCY, DHCR24, DHDDS, DIDO1, DLG5, DLGAP2, DLX1, DLX4, DLX5, DNAJC9, DNASE1, DNM1, DOCK4, DOK7, DTX2, DYSF, E2F1, EEIG2, EFCAB12, EFR3B, EGFL8, EGFLAM, EGFR, EHBP1, EIPR1, EMP1, ENGASE, EPHX1, EPS8L2, ERC2, ESRP2, ETS1, EWSR1, EXOC3L2, FAM168A, FAM178B, FANCC, FASTK, FBXL17, FBXL18, FBXO21, FCSK, FECH, FGF2, FHIP1B, FHL2, FKBP10, FKBP9, FLNB, FN3KRP, FNDC3B, FOS, FOXJ2, FOXK1, FOXK2, FRMD6, FRMPD2, FSD1, FXR2, FYB2, G3BP1, GAB1, GALE, GAPDH, GATAD2B, GCOM1, GDPD5, GFUS, GLCCI1, GMDS, GNA12, GNG7, GNL1, GNPAT, GPR137B, GPRASP2, GPX1, GRAMD4, GSE1, GSTM2, GTF2H4, GYG1, H1-6, HAPLN2, HAS1, HDAC4, HK1, HK2, HLA-E, HMCN1, HMGCL, HMGCS2, HOXB2, HS3ST3B1, HSD11B1, HSD17B8, HSD3B1, HSPA1B, HTRA2, HUNK, ICMT, IDH2, IER5, IFI27, IGDCC3, IGFBP7, IL1RAPL1, INPP4A, INSIG1, IQCE, IQSEC1, IRAK2, IRF9, ITGA1, ITGA9, ITIH3, ITPA, ITPK1, ITPRIP, ITPRIPL1, JAG2, JOSD1, KBTBD3, KCNMA1, KCNN3, KCNQ1, KDM4B, KDM6B, KIF26B, KIF6, KISS1, KLHDC4, KLHL29, KPNA3, KPNA4, KRT19, KRT24, KRT40, LAMA5, LAMC2, LAYN, LBX2, LCN2, LDHA, LDHB, LDLR, LDLRAD3, LGR4, LGSN, LHFPL3, LHX8, LIMCH1, LIMD1, LIN9, LMAN2L, LMF1, LMNA, LMX1B, LOXL1, LRIG1, LRP1, LRP8, LRRC17, LSP1, LTBP2, LTF, LTO1, LYNX1, LYPD2, LYPLA2, MACROD1, MAD1L1, MAD2L1, MAFF, MAN1C1, MAN2A2, MAP1LC3B, MAP2K6, MAP9, MAPK8, MARCHF10, MAST4, MB21D2, MC1R, MCRIP2, MDFI, MED26, MED28, MEF2D, MEIS2, MEN1, MFSD2A, MGRN1, MICAL2, MINK1, MKRN2, MLLT1, MLLT6, MMP24, MMP25, MNMIP1, MOB3A, MPG, MPP7, MR1, MROH1, MRPL1, MSN, MSRB1, MTCL3, MTX1, MVB12B, MYLK2, MYO10, MYO9B, MYOT, NAA60, NACAD, NACC1, NAGK, NAP1L4, NCF4, NECTIN1, NECTIN4, NEK3, NELFE, NETO1, NFATC1, NFIL3, NFKB2, NKD1, NLRP1, NOTCH4, NPR1, NR1I2, NRBP2, NT5C3A, NTN1, NUAK1, NUDT17, NUMA1, OAZ2, OBSL1, OCIAD1, OSBPL7, P2RY6, PACS2, PALLD, PALM2AKAP2, PAMR1, PAPPA2, PAQR5, PARD3, PARVA, PCDH1, PCDHGA1, PCSK6, PDE2A, PDIA4, PDLIM2, PDP2, PDXK, PEA15, PEX14, PFKFB4, PGAM1, PGM2, PHLDA3, PIEZO1, PINK1, PINX1, PITPNM1, PKMYT1, PKP1, PLA2G4E, PLEC, PLEKHA2, PLEKHA7, PLEKHG3, PLEKHG4, PLEKHG5, PLEKHH3, PLPP2, PLXNC1, PNKP, PNPLA6, PODNL1, POLA2, POLE4, POLR3H, POLR3K, PPFIA3, PPFIA4, PPM1M, PPP2R2B, PPP3CC, PRCD, PRDX3, PRKAG2, PRKCA, PRKCE, PRKCG, PROCA1, PRR5, PRR5L, PRRC1, PRRT3, PSD3, PSME4, PTH1R, PTPRF, PXDC1, PXDN, PXN, PYROXD1, RAB12, RAC3, RAD51B, RAI1, RALGPS1, RASL12, RBM20, RBM38, RBP1, RBP3, RDH16, RECQL5, RFLNA, RGS10, RHOBTB1, RHOBTB2, RIMBP2, RIMBP3C, RIPOR3, RNASEK, RNF112, RNF220, RNLS, ROMO1, RPL13, RPL19, RPL23A, RPL27A, RPL38, RPTOR, RRAD, RREB1, RTEL1, RTN4RL1, RUSC1, RXRB, S100A9, SAE1, SBNO2, SCAF1, SCARB1, SCD, SCFD2, SCNM1, SCNN1A, SCOC, SCP2D1, SCRN1, SCUBE3, SEC61A1, SEL1L, SEMA3B, SEPTIN8, SEPTIN9, SERINC5, SERPINC1, SERPINE3, SERPINF1, SERTAD2, SETD1B, SFN, SFSWAP, SFT2D3, SGK2, SGMS1, SH3BP4, SHANK2, SIRPA, SIRT6, SIVA1, SKI, SLC16A1, SLC16A13, SLC17A4, SLC1A3, SLC25A17, SLC25A18, SLC25A38, SLC26A9, SLC2A1, SLC34A2, SLC36A2, SLC39A5, SLURP1, SMIM19, SMOX, SNTB1, SNTG2, SNX20, SOBP, SORCS2, SPHKAP, SPI1, SPMIP4, SPPL2B, SPRR1B, SPSB4, SPTBN1, SRC, SRM, SRSF4, SSTR2, ST6GALNAC1, STC2, STEAP4, STK24, STN1, STX1A, SV2B, SYNGR3, SYNJ2, SYNPO, SYNPO2, SYPL2, SYT7, TACO1, TAF6L, TAFA3, TAPBP, TAS2R4, TBC1D8, TCF23, TCOF1, TELO2, TENM4, TESMIN, TEX55, TGFBR1, TGFBR3, TINAGL1, TKFC, TLK1, TLR9, TMC3, TMEM107, TMEM121B, TMEM14C, TMEM181, TMEM184A, TMEM79, TMEM87A, TMSB10, TNFAIP1, TNFRSF10C, TNFRSF21, TNIP1, TNNT3, TNXB, TOM1, TP53BP2, TPM4, TPX2, TRABD2A, TRIB2, TRIM27, TRMU, TRPM4, TRPV1, TRPV4, TSEN54, TSKU, TSPAN10, TTBK1, TTC23L, TUBB, TULP4, UBL7, UBTF, UCKL1, UFL1, UNC93B1, UNKL, URB1, USHBP1, USP1, USP25, USP5, UVSSA, VANGL2, VARS1, VIPR1, VPS52, VPS9D1, VWA3B, VWA7, VWC2, WNT10B, WNT9A, WSB1, WWC2, WWOX, XKR5, ZBTB4, ZC3H12A, ZC3H3, ZFPM1, ZMIZ1, ZMYND8, ZNF165, ZNF175, ZNF282, ZNF346, ZNF385A, ZNF436, ZNF446, ZNF598, ZNF611, ZNF792, ZSCAN22, ZSWIM4

Column: Table_1.xlsx-Transcriptomics-Gene_symbol
Caption: control groups (q < 0.05). The full list of significant features is available in **Supplementary Table 1**  Click here for additional data file
Genes (419): ABCB9, ACOT7, ACTB, ACTR5, ADCY6, ADHFE1, AFAP1, AGBL5, AGER, AGO2, AGPAT3, AHCYL1, AHCYL2, AKR1D1, ALDH4A1, ALDOA, ALG3, ALKBH5, AMD1, ANGPTL4, ANXA11, ANXA2, AOX1, AP2A1, AP3S1, AQP9, ARAP1, ARHGAP17, ARHGAP21, ARHGAP24, ARHGAP26, ARL6IP4, ARNT2, ARRDC3, ASGR1, ATG10, ATG4A, ATP6AP2, ATP6V0E1, ATP6V1F, AVL9, BAIAP3, BAP1, BBX, BCKDK, BCL2, BCL2L1, BCL6, BMI1, BPNT2, BRD3, BRD8, BRF1, BSDC1, BUD13, C1GALT1C1, C1QTNF1, CACNA1H, CALM1, CAV1, CCBE1, CCDC107, CCNT2, CCNY, CCR4, CD59, CDC123, CDK2AP2, CEMP1, CERK, CETN2, CHIC2, CHKA, CLDN14, CLK2, CNBP, CNEP1R1, CNTRL, COL7A1, COQ3, COX19, CPSF1, CRIM1, CRLF3, CRYBG2, CRYZL1, CSH1, CTDSP1, CUL9, CXCR5, CYB561A3, CYP51A1, DAB2, DCAF11, DDX24, DDX51, DEAF1, DELE1, DENND1A, DENND2A, DEPDC5, DEXI, DGKZ, DISC1, DLGAP4, DLX5, DMRTB1, DOCK8, DPH3, DPM2, DUSP11, DYNC1I2, DYNC1LI2, EIF4EBP2, EIF4G1, EIF4G2, EIF5B, ELF1, ELOC, ENG, ENKUR, EP400, EPRS1, ERBB2, ERLIN2, ERO1A, ESRRA, ESYT1, EXOC7, EZR, FAM120AOS, FAM174B, FBXL6, FBXO28, FBXW7, FCN3, FIBP, FKRP, FLNB, FLVCR2, FOXK1, FURIN, GAA, GABARAPL1, GALNT3, GATAD1, GBA1, GFRA1, GLI3, GOLGA3, GPHA2, GPX3, GRB7, GRINA, GSTA3, GUCA1B, GUCA2A, H3C13, HAPLN3, HCAR1, HEATR1, HEXB, HIBADH, HIGD1A, HMGA2, HNF1A, HNRNPK, HPCAL1, HPSE, HSD11B2, HSD17B10, HTRA4, ILF3, INHA, INO80E, IPO13, ITPR3, ITPRID2, ITSN1, JUP, KATNA1, KCNG4, KCTD17, KDM2A, KLHDC9, KLHL20, KRTAP10-5, KRTAP26-1, LAMP1, LCAT, LCK, LDAF1, LEP, LEPROTL1, LIG1, LIMCH1, LIMS2, LIMS3, LMTK1, LPIN3, LRRC32, LRRC8A, LTA4H, LTBP3, LTBR, MADD, MAOB, MASP1, MAU2, MBD3, MCM4, MCM8, METTL6, MFAP3, MGAT2, MICAL1, MID1, MIER1, MIER3, MIF, MINDY4, MKNK1, MNT, MOB4, MORF4L2, MPO, MTCL2, MXRA7, MYO1C, NABP2, NBPF10, NBPF15, NCCRP1, NCKIPSD, NDEL1, NDRG1, NDUFV1, NELFB, NKIRAS2, NLRP7, NMD3, NNAT, NOP2, NPAS2, NPRL2, NR0B1, NR2C1, NR2F2, NRM, NSDHL, NSMCE3, NTF4, NUCB1, NUCKS1, OCRL, OR2L13, OR52K1, OR5AR1, ORC2, ORC6, PADI2, PAFAH2, PAN3, PAPOLG, PAPPA2, PCDHB9, PDCD6, PDCL, PDE8B, PDP2, PDPR, PDXK, PEA15, PGAP1, PGLS, PGRMC1, PHETA2, PHF2, PIGK, PIK3R1, PKM, PLA2G6, PLEKHA2, PLIN2, PLOD2, PLP1, PNMT, POMP, POTEM, PPIC, PPP1R18, PPP2R1A, PPP2R5A, PPT1, PREB, PRKCZ, PROCR, PSG2, PSMD10, PTPN23, PTPN5, RAB15, RAB5C, RAB8B, RABGGTA, RALGPS1, RAP1GAP2, RARG, RASSF5, RBBP8, RBM14, RER1, RIOK1, RNF19B, RO60, RPA1, RPN1, RRAD, RRS1, RSL24D1, S100A6, SASH1, SCARA3, SCO1, SEC14L1, SEC16A, SERPINA10, SFSWAP, SFXN3, SGTA, SH3PXD2A, SHE, SIN3B, SIRT5, SLC11A2, SLC12A4, SLC16A3, SLC16A5, SLC19A3, SLC20A1, SLC23A2, SLC25A15, SLC2A1, SLC35H1, SLC39A6, SLC5A10, SLC60A2, SLCO2B1, SMPDL3A, SORCS3, SPAG8, SPAG9, SPINT1, SPTLC3, SS18L1, SSR2, ST3GAL4, STARD7, STAT6, SUGP2, SUPT6H, SUZ12, SYMPK, SYNE1, SYNJ2BP, TBC1D9B, TBX20, TDG, TIMM17B, TMEM139, TMEM167A, TMEM168, TMEM18, TMEM216, TMEM59, TNFSF14, TNPO1, TNPO2, TNRC6B, TRPC4AP, TRPV6, TSPAN32, TSSK1B, TUBA4A, TUT4, UBE2J1, UBE3B, UBR1, UBXN4, UCKL1, UCMA, UNKL, USP30, USP5, VAMP2, VPS37B, VTCN1, VWA1, WDR54, WDR86, WRAP53, WSB1, YOD1, YTHDC1, ZBTB43, ZDHHC1, ZFHX2, ZNF133, ZNF160, ZNF277, ZNF429, ZNF43, ZNF493, ZNF544, ZNF562, ZNF682, ZNF789, ZSWIM8, ZYX

Column: Table_3.xlsx-Feuil1-Gene_symbol
Caption: transcriptomics features with importance higher than 50% for phenotypic prediction is available in the **Supplementary Table 3**  Click here for additional data file
Genes (55): ADGRB3, ANO4, ANXA2, ATG9B, AVL9, BIN2, CAPN2, CAV1, CERK, CMSS1, CRKL, CTBP1, CYP51A1, CYRIA, DISC1, DTX2, ENG, FOXK1, GNL1, GSTA3, HLA-E, HSPA1B, HTRA4, IDH2, KLHDC4, LIMS2, LPIN3, MAPK8, MAST4, MICAL1, NCCRP1, NMD3, NTF4, ORC6, PAPOLG, PDCL, PLEKHA2, PLP1, PRKCZ, PTPN23, RAP1GAP2, SEMA3B, SFT2D3, SIRT5, SPMIP4, SUZ12, TAS2R4, TNRC6B, TUT4, UBE2J1, UNC93B1, UVSSA, VTCN1, WWC2, ZYX
